Paper: PMC6224449
Gene lists read by software from the paper's tables and supplementary files (Rummagene). Names were converted to human gene symbols, whatever the organism studied; row order is not kept.

Column: fonc-08-00507.nxml--Targets
Caption: p53 target genes, displays antitumor activities in unstressed organisms and some cancer-prone mouse models (**1**)  The mechanisms of transcriptional and post-translational regulation on metabolic genes involving in ferroptosisGLUT1, GLUT4TIGARGLS2SCO2SLC7A11RRADSAT1p21G6PDHDPP4SOSC1
Genes (9): DPP4, GLS2, H6PD, RRAD, SAT1, SCO2, SLC7A11, TCEAL1, TIGAR
